Source: Rummagene, which extracts columns of genes from supplementary tables. Genes are given as human symbols even where the study used another organism, and not in the table's order.

Genes (8): CASP3, CASP8, CNOT11, H3-3A, SUZ12, TBP, TNF, YWHAZ
Column: jrd-68-045.nxml--Gene_symbol
Caption: with those in the study of Lüttgenau et al. [14] and are shown in **Table 1**  Sequences and accession numbers of PCR primers for assayed genes from bovine corpus luteum cells, and length and annealing temperature (AT) of PCR productsTNFACASP3CASP8PGES (PTGES)PGFS (AKR1B1)YWHAZH3F3ACNOT11SUZ12TBP

Paper: PMC8872752
